Gene lists read by software from the paper's tables and supplementary files (Rummagene). Names were converted to human gene symbols, whatever the organism studied; row order is not kept.

Genes (263): ZNF639, BAHCC1, OR6X1, INSRR, PTPRD, LNX2, TAS1R3, PNPLA1, PPL, NXPE1, ANGEL1, ETV3, DYRK2, HIVEP2, NUP188, ZCCHC2, FRK, PCGF1, DPY19L3, AHNAK2, ABCC3, YLPM1, LRATD1, AP5Z1, LINGO2, CFAP210, CES4A, NUBP2, IGF2R, F11, TNFRSF10A, SERPINA5, TIGD2, GIMAP8, NIPSNAP3A, DNAH1, TENM4, OXCT1, FMN1, PREX1, DPF2, MMP9, MYO19, GXYLT2, DNAJC15, ZNF214, CNTF, EPHX1, POMT2, DNAI1, RAB27A, OR52D1, BPIFB4, USP40, FNDC1, LOXL4, IQCF6, SEMA4A, ATG9A, GLYATL3, ZBTB37, DNAJB8, SPMIP10, USH2A, EPPK1, ZNF221, KRT19, LMTK2, HTR1E, HEATR5A, CCDC66, SHROOM2, SPTBN5, RBM12, HOXD11, CCAR2, PALB2, SPAG17, OR8U1, LMNB2, TAF9, SCGB1D4, LCP1, COL6A5, KCTD8, SULT6B1, RCBTB1, A2ML1, OR52M1, MUC16, UBN2, BIRC6, ASXL3, CAMTA1, HIP1, PAX9, FASTKD3, ZNF432, CASP2, DNAH17, MYBPC3, ZNF439, PRRC2B, LZTS2, KCND1, SLX4, ADAM21, USP44, GRID1, SLC22A10, GPR176, LILRA4, SRBD1, FOXH1, C2CD3, RESF1, EGFL7, TTC1, ZCCHC8, ACSM1, FASN, RRP1B, AGMO, HOXB2, ZNF696, ZDHHC23, WFS1, GSDMC, GBP6, RPRD1B, FHIP2B, CFAP65, TBX21, CARD10, RBM20, ZNF593, FBRSL1, TNFRSF21, PIK3R2, ZNF609, THSD4, CD101, CATSPERB, RPL3L, KIAA0753, MT1E, NPY2R, CDHR2, AGGF1, RTP1, SLITRK6, DNAH11, MYOM1, NOL11, F13B, GSR, MMP25, PPP1R13B, CCDC70, LRRC61, FGD2, PHTF1, NSUN7, PIAS3, CCDC12, VSIG10L, FAT1, TLN1, PARP12, EPB41L4A, MYO1F, CCDC13, H2AC21, TARS3, FRAS1, SH3RF3, RUSC2, TTN, SUGP1, ZIM2, HSPG2, SNX31, NAGPA, EPHA2, DNAH3, TSPAN16, TEKT2, COL6A1, RADIL, CSMD1, FAM171A1, C16orf95, CHD5, AASS, HERC2, NCOA2, TARBP1, DMRT3, CDAN1, KCTD9, MN1, CNTRL, TG, UNC79, BLTP2, CRISP3, ASNSD1, GDF15, GLDN, OR4N5, MROH2B, KCNK17, ZNHIT2, MYC, CCDC158, WSCD1, KRTAP5-6, SLC6A3, KIF24, WAS, FAM180B, PIK3R5, PCNT, MAST1, ALPI, PCSK4, KCTD14, GALNT1, FHOD1, GADL1, OBI1, NDUFS6, OR1S1, CASC3, CHRM5, HMCN1, ARHGEF17, ACACB, OBSCN, WNK4, INTS1, NBAS, POLRMT, HOXB6, BGN, CDCA8, EIF2AK3, CRAT, ANO7, B4GALT1, CYP26A1, CLIP3, PLEKHA6, EMC9, UQCC5, TANGO6, MYH4, FBN3, GNPTAB, GJB7, SLC38A8, CRAMP1, PPARGC1A
Column: JCMM-21-3626-s002.xlsx-Sheet1-Gene
Caption: Data S2 Mutations selected by polyphen2  Click here for additional data file

Genes (597): SNX8, LRRC34, GSE1, CCDC178, FHOD3, B3GNT4, BCLAF1, DZANK1, RETSAT, GLO1, VILL, NEUROD1, UNC80, ASPG, PARD6B, POLM, RIF1, ARID1B, LCE1F, TREX1, PRIMPOL, TCOF1, LDLRAP1, DNER, HECTD4, SLC5A2, BRICD5, ZG16B, TOP6BL, MROH8, GIGYF2, ASPHD1, PRSS48, ULK4, ANKRD53, ZNF510, TBC1D12, KRTAP9-1, NSUN5, TNS1, OR7C1, DACH1, SLC9A5, CEP128, C21orf58, FSIP1, SOAT2, DMKN, RTF1, DCHS2, BTN3A2, MLC1, ACSM5, ATG10, OR6C76, TTC21B, ANTXR2, MUC2, FMN1, SLC26A9, HNRNPL, ZNF778, HEG1, PMS1, KRTAP10-11, FAM20C, KCNJ12, TAF1B, PRDM2, ZIC2, TPRN, TMCC1, KIR2DL4, RTN4, MMP20, INTS14, EMC10, SNTG2, ASPSCR1, NBN, CBX4, CDH26, SIRPB1, SUGCT, KCNJ18, FNDC1, ADCY8, TRMT11, MED31, PPP4R2, DOP1B, TRIM59, MAGEC1, LMTK1, DNAH14, SETX, PCDHA9, MUC6, UTP3, ACSL6, KHDC3L, GPR137C, DCBLD2, CLEC14A, PPL, MIDEAS, ASTE1, BCO2, ZC3H3, GLYATL1, PCLO, ATAD2, PAPOLB, SLC17A3, KRT1, ZNF595, ODAD1, MTOR, SUPT20HL2, FYB2, MEF2A, REPS1, TMPRSS13, CLTCL1, COL18A1, ENAH, TMEM63A, RABIF, PCSK5, KIAA0040, TRPS1, TYK2, RP1L1, TAF4B, SLFNL1, ZNF563, KDM6B, CNOT1, XRRA1, SYCP1, GBP3, SIDT2, HOMEZ, CREB3L1, PRR14L, SLC6A11, MOK, HRCT1, HOXA1, ERN2, TTN, LRRD1, PDZD7, FBXO11, PLAU, KRTAP25-1, ADAMTS7, CHST15, C15orf40, NUDT15, CELA1, KRR1, OR7E24, MPRIP, MEAK7, TGIF1, TAS2R46, PROM2, KLHDC2, TMEM232, TEX44, THAP11, PDE6C, AHI1, MAP1S, PARP14, CDC42EP1, CACNG6, CSF1R, SPATA31C1, CIAO2B, ZNF324, PCDHGA12, CACNA1A, LRRC4, SON, GSTO1, SRRM2, KRTAP9-9, CCDC185, ZAN, LOXL4, BROX, PTGR2, FOXP2, ATXN7L1, TRHDE, ODF1, NPC1L1, GGT6, ATP2A1, TCHH, CTSA, OVGP1, MYO6, NKAPL, CCDC81, RNPC3, PCDHGB1, TRIM41, SRRT, SP3, GKAP1, FCAMR, HMGXB4, MEX3D, PRIMA1, ZBTB47, KRT10, AOAH, ZNF626, RC3H2, MBD4, PPP1R12B, COL6A2, PRDM10, ZNF880, KRT31, MIS18BP1, NOB1, KRTAP4-5, SIGLEC8, MKRN1, KCTD19, FGFRL1, MAML3, LTN1, RPL29, METTL15, RBMXL1, FAM171B, C20orf96, SMC5, TMEM229A, KCNN3, RPL14, DNHD1, ACR, CEP19, KRTAP5-2, DSPP, PNLIPRP1, ABCA10, DIAPH1, SRP68, BCL11A, MCC, ZDBF2, ATR, AQP11, BTN2A1, PAXIP1, TYRP1, GPRIN1, GZMH, UBXN10, MFHAS1, KIR2DS4, DUOX2, LTBP4, ATG9B, TEKT3, NBAS, TRIM77, ECT2L, PARP10, EBLN2, MN1, ZFHX3, NADK, SIPA1L3, PTPRF, TRIM25, CHERP, GJB5, NRXN2, ACTL7B, LPA, STUM, TRAPPC3L, RIMS1, SYTL5, BCR, FHOD1, N4BP2L1, ASPN, ESPN, DGCR6, TSLIG3B, SPRR4, SELENOO, ZNF107, GRM1, NIPSNAP2, ANXA11, ATN1, ZFHX4, MYO15A, GAL3ST2, PODXL, CCNK, CSTPP1, PCDH15, CLEC4A, SYNGR1, ATXN1, DCAF8L2, TSPYL1, UVRAG, MSH3, POGK, SETD1B, RGS16, CD1D, G2E3, KATNIP, E2F4, KRTAP5-5, FGGY, PHF2, CAPN14, PADI3, TBC1D4, PIEZO1, SLFN11, DNAH7, CNOT2, MCRS1, SLC34A2, SAMD1, BMP2K, SAP30BP, RNF44, VEZF1, IMPG1, SETD6, CCDC157, CLSTN2, CFAP141, GJC3, CACNA1G, CCNG1, NPAT, INO80E, VPS11, TRMU, KAT6B, RNF145, SLC7A7, NKD2, P3H3, COL20A1, MINDY2, LRRIQ1, ARID5B, ABCA1, NRG2, LPCAT4, PPAN-P2RY11, RBFOX3, ADAMTS13, RFC3, RBMX, WBP1, C6orf132, EVL, KRTAP17-1, PCDHB4, GPR18, RBM23, HTT, KRTAP4-7, ANKRD7, RGP1, LCA5L, TRIM55, MAPK8IP2, CCDC180, SLC67A1, WDR90, RAI1, CACTIN, ATXN3, FMN2, SSTR1, PTPRS, TNFRSF9, CD36, NALF1, PLCZ1, EP400, ENTHD1, OAS3, YEATS2, HOXA11, SMARCA2, IGSF22, TIGD7, LONP1, AIM2, ARID3A, CD300LG, FUS, MAGI1, R3HDM2, DNAJC1, PLXNA3, PCDHGA9, TFAM, NAGLU, SMPD1, RANGAP1, POU6F2, DFFA, CCDC40, SFSWAP, PLA2G5, HLX, RBP1, CSTF2T, TXNIP, PAQR3, AGT, HIP1R, SGK1, PRIM2, AR, RAD51AP2, SHROOM2, AQP6, ANTXR1, PNKP, RNLS, ZNF43, SIRT1, PRKDC, TPRX1, NAALAD2, NPC1, SEH1L, SCAF1, KIF1B, CNPY3, LUM, ANKRD17, FAM47B, CCNA1, TMBIM4, HRC, CASQ2, TAAR8, USF3, CLASRP, SFT2D3, HTR3D, SLX9, FIZ1, TRAK1, NFE2L1, CCDC82, OR10A7, PPFIA2, KRTAP4-8, ICAM3, AFF4, DDX11, TBX18, PPIG, CCDC9, PCSK6, ABHD5, TBP, GNAS, ZDHHC18, LCE4A, SMAD6, SPINK5, LARP7, CHD4, TMEM97, CCR5, TLR1, IFIH1, MICAL2, CDCP2, FUT4, ARL13B, ADAM29, SIX4, SLC35B3, GCA, ZBED6, HMGB4, MAGEC2, MYEOV, ZNF440, CYS1, SREK1IP1, MTNAP1, IQCH, METTL27, MED15, TMEM106C, OR2C3, CEBPZ, GART, RABGAP1L, RSPH6A, ARL16, SMCR8, ABCC11, DDX60L, HCN2, MMACHC, FREM2, LFNG, ACOT11, DHX9, DKC1, KRTAP5-7, PTPRD, PUS7L, ABCA8, ZNF280B, NELFA, CNKSR2, MICAL1, CAAP1, ALDH3B1, ECSIT, FCAR, SF3A1, FBXO3, ADNP2, DLX6, PPM1E, TRIM54, SLC22A9, NCOA3, PCSK9, CEP290, AP1G1, CTAGE1, SLC36A4, KLHDC4, KLHL8, NUP62, CTU2, HDGFL2, LAMB4, ZNF418, GOLGA3, OR4C45, ING5, TMEM191B, KMT2C, PRG4, SCARA5, EPS15, THY1, FDCSP, KRT2, GPD1, IRX6, LGALS8, NCOR2, PLEKHG4, FOXD4, GCDH, TRNT1, ZC3H4, CCDC150, KRT76, CEP164, MLYCD, RBBP6, URI1, PRR11, ORAI3, HTR2B, DDX10, NEFH, PCSK4, PRRC2C, NSMF, KRTAP5-8, RPGR
Column: JCMM-21-3626-s001.xlsx-indel-Gene
Caption: Data S1 Dominant results for 24 patients  Click here for additional data file

Genes (38): GLI1, CTBP2, LRP2, NCOR2, HHIP, STK36, CREBBP, BMP6, PSEN2, RBPJ, MMP7, CER1, PCSK7, ROCK2, PPP2R5B, PRICKLE2, BMP8B, NOTCH3, AXIN1, LRP6, NFATC2, DVL1, DLL4, NFATC1, MYC, GLI3, FRAT1, PSEN1, FZD1, FZD8, PLCB2, CHP2, DLL1, JAG1, DAAM1, NUMBL, MASTL, ADAM17
Column: JCMM-21-3626-s003.xlsx-SNP-Gene
Caption: Data S3 Muations in Notch, Shh, Wnt signaling pathways  Click here for additional data file

Genes (5): NCOR2, MAML3, LFNG, ZIC2, NKD2
Column: JCMM-21-3626-s003.xlsx-Indel-Unnamed_0
Caption: Data S3 Muations in Notch, Shh, Wnt signaling pathways  Click here for additional data file

Paper: PMC5706574
